Paper: PMC12016924
Source: Rummagene, which extracts columns of genes from supplementary tables. Genes are given as human symbols even where the study used another organism, and not in the table's order.

Column: jciinsight-10-181885-s144.pdf-16-Assay
Genes (38): VEGFA, CXCL5, CXCL1, CDCP1, CCL23, IL6, TNFSF14, CCL19, MMP10, CST5, SIRT2, CD6, IL7, CD8A, IFNG, TGFA, CXCL6, IL12B, LIFR, CXCL11, IL18, CCL2, CCL11, CCL13, CCL3, TNFSF10, OSM, KITLG, TNFRSF11B, CXCL9, CD274, CXCL10, CCL4, CXCL8, IL10RB, CCL28, HGF, CD5

Column: jciinsight-10-181885-s144.pdf-17-DNER
Genes (38): IL4, SULT1A1, SLAMF1, CCL20, CCL7, FGF19, TNFRSF9, LTA, CCL8, IL2, CD40, IL5, CCL25, IL33, NRTN, AXIN1, IL17C, GDNF, IL10, ARTN, TSLP, CX3CL1, IL2RB, STAMBP, NTF3, TNFSF11, NGF, S100A12, TNF, CD244, IL10RA, CSF1, TNFSF12, LIF, IL17A, IL13, ADA, IL20RA
